Paper: PMC5820430
Gene lists read by software from the paper's tables and supplementary files (Rummagene). Names were converted to human gene symbols, whatever the organism studied; row order is not kept.

Column: PHY2-6-e13600.nxml--Gene
Caption: Specific target gene primer pairs were obtained from PrimerBank database for rodents (Table **1**)  Gene‐specific primers for qRT‐PCR analysisMFN1MFN2OPA1DNM1LFIS1PINK1BNIP3TFAMNRF1PPARGC1aACTb
Genes (9): BNIP3, DNM1L, FIS1, MFN1, MFN2, NRF1, OPA1, PINK1, TFAM
